Paper: PMC6064076
Source: Rummagene, which extracts columns of genes from supplementary tables. Genes are given as human symbols even where the study used another organism, and not in the table's order.

Column: 12864_2018_4947_MOESM2_ESM.docx-0-Human-protein
Caption: 148 human and 30 Mtb proteins (Fig. 1) (also see described in Additional file **2**)  Details of the Host-Pathogen Interactions (HPI) that were predicted between human and M. tuberculosis H37Rv (Mtb) cells. (DOCX 50 kb)
Genes (145): ACOX1 AIMP2 AK5 ALDH3A1 AMY1B AP1B1 AP1G1 ARHGEF4 ARPC4 ARRB2 AURKA CA12 CACNA1A CASP6 CASP8 CAV1 CD37 CD53 CDC42 CDK4 CENPU CNGB1 CREB3 CUL1 CUL4B CYP4F12 DYNC1LI1 DYSF E2F1 EEF1E1 EEF2 EGFR EGR2 EIF1B EIF2A EMG1 EPB41 EPRS1 FN1 FOXO3 FXN GABARAPL1 GADD45G GAPDH GBE1 GDPD2 GEM GEMIN4 GOLGB1 GPRC5C H2BC21 HDHD2 HNF4A HSPE1 IARS1 IFIT1 IGFBP3 ITIH2 JUN KARS1 KCNJ11 KIAA1549 LARS1 LGALS3 MAPK6 MBNL1 MCC MPG MRPL58 MYH8 NAMPT NDUFA9 NDUFS8 NGEF NINJ1 P4HB PAFAH1B3 PAWR PCCB PCNA PEX5 PHB1 PIK3R3 PIK3R5 PITPNA POLA2 PPP2R2B PRPF3 PTN RAD51 RIPK2 RPL11 RPL14 RPL18 RPL21 RPL24 RPL27 RPL30 RPL35A RPL5 RPL6 RPL7 RPL8 RPL9 RPS11 RPS13 RPS2 RPS26 RPS3 RPS3A RPS4X RPS6 RPS8 SCRN1 SDS SERPINB9 SFRP4 SGK1 SIRT3 SLC25A5 SLC25A6 SOD2 SPRY2 SQSTM1 SRSF3 SSRP1 STAT3 TANK TCEAL9 TIMP1 TLR10 TLR2 TNFRSF14 TNIK TP53 TRAF6 TRIP10 TUT1 USPL1 VCAM1 VHL XCL2 YWHAG ZFTRAF1 ZMYND19
